Paper: PMC9634101
Gene lists read by software from the paper's tables and supplementary files (Rummagene). Names were converted to human gene symbols, whatever the organism studied; row order is not kept.

Column: jgo-33-e74-s004.xls-jgo-33-e74-s004-Unnamed_3
Caption: second cohorts, and the Youden index calculated in the initial cohort are summarized in **Table S4**  Table S4Eight hundred thirty-one probes showing significant differences in DNA methylation levels between patients belonging to the low-recurrence-risk category and those belonging to the intermediate- and high-recurrence-risk categories (p-value <0.05 by Welch’s t-test, FDR <0.3 and Δβlow-intermediate or high value >0.1 or <−0.1) and AUC values of more than 0.7 for discrimination of samples belonging to the low-recurrence-risk category in both the initial and second cohorts
Genes (508): USP31, ITPR2, ELP2, FAM185A, PPP1R16A, SIM2, ESR1, MPZL1, ADCY10, UBA7, TNFAIP8, IMPA2, EXOC5, GMDS, METTL16, UBE3C, EDEM2, OSR2, GRP, BRWD1, HPCAL1, PYCARD, FOXK2, SLC35D4, CDYL, TANC1, AKAP13, FBRSL1, HAAO, PCNX2, ATP6V0E1, TMEM131, ZNF618, RBM4B, RBM47, ZNF516, POR, DOCK5, PTF1A, MAML2, RBFOX2, SHLD1, PRDM15, PIGU, CHCHD3, SYT15, ZNF532, DVL3, EDEM3, NFIA, SLC43A2, CCNJL, KIF21A, KIAA1549, C8orf88, CD180, THBD, IGF2R, HOOK1, TCF7L2, SPTLC2, CSRP1, SETD3, UBE2V1, RAI1, PLCH1, CAMK2D, HOXD10, KIF3B, FGF14, SH3PXD2A, PFKP, LZTS2, FOXO3, VPS4A, EYA2, GRK2, ERC1, SMURF2, RNF138, N4BP1, SLA, AGO2, NCOR2, PLXNA2, FMO2, PRAC1, IHH, TCAF1, RORB, GALNT2, MACROD1, DCHS2, YWHAG, PPP6R3, NCAPG2, THAP4, TNFRSF1B, ZBTB18, ADGRA3, FOXO1, STAU1, NFE2L2, SPECC1L, OAF, PLEKHG3, ELAPOR1, NMT2, LHFPL2, FBXL17, UBAP1, KIF6, KRCC1, TNS3, DMRT3, HDAC4, DENND1A, CALD1, LAPTM4A, ENGASE, LRIG1, ABCF1, PAH, TPD52, SNN, KIZ, APC2, GPBP1, TAF3, ATP10A, RUNX2, MTX2, TARBP2, PNRC1, BHLHE23, TFAP2B, PPP2R5C, DAPP1, BAHD1, CHI3L1, CBX5, E2F5, CDC14A, ZNF609, COL4A1, RGS3, SOD3, P4HA1, FBXW7, SLC4A8, ASIP, RFFL, SEC11C, TYW1, VPS13B, RPH3AL, RNF10, SYNC, TMEM140, SAMD11, ADAM12, ELMO2, ENG, BACH2, TPCN1, CCDC170, EXT1, PTPN1, GNA11, VGLL4, AFF3, ABL1, PINX1, STX18, GTF2F2, RXRG, SGF29, HOXD9, CSMD1, CCDC88C, IMMT, SUFU, VPS13D, FANCC, EPS8L1, ARHGEF10L, RCSD1, RERE, NR2E1, PCCA, MREG, MYRIP, LNX1, TSC22D4, THADA, DAB2IP, IRAK3, ATF6, ARMH3, ABL2, TBC1D10A, RNF4, CMTM4, LRRFIP1, KDM4C, RBFOX3, ARHGEF3, PHLPP1, RABGAP1L, HIVEP1, INTS9, DENND2B, PDZRN3, TMEM91, MAP4K4, OLIG1, GABBR1, DLC1, SHOC2, PCDHGA7, KEAP1, LEPROTL1, C8orf44-SGK3, KCNC2, UBE2E1, LSR, MAPK1, CRADD, MTREX, CABLES1, FNDC3B, LPP, SRRM4, CHD4, SAFB, ITCH, ITGB1, MAGI2, HIP1, DGKZ, TRUB1, HMX2, RAB43, SF3B1, NTRK3, LDAF1, PPM1H, IL22RA1, STRBP, FAM193A, IFIT3, RGS12, TRPS1, SLC47A1, LRRC17, FEZ2, CCDC50, PKNOX2, COPS4, CMIP, CADM1, TTLL5, NPR2, DBX1, TGFBR3, CSNK1E, BCLAF1, CCPG1, PIP4K2A, USP22, IFT74, CTTNBP2, NCOA6, ARFGAP3, SPINT2, SRCIN1, SSH2, MPPED2, GREB1, DLX4, SLC6A3, POMT2, COL12A1, PARVA, ABR, DTX4, ARID1B, ALPL, LMF1, SLC25A25, CCNL1, PPP2R1B, ANKS1A, VCL, ZNF652, PLEKHA5, CNIH2, CBLN4, GLB1L2, SMG6, STON2, ACSL1, ACTN4, EGFR, CAPZB, FTCDNL1, SMAP2, ZNF664-RFLNA, PDLIM1, RNF139, CBFA2T3, SLC1A4, PHRF1, EXOC6B, EVL, CD59, SGTA, THSD4, CPT1A, RNF213, FBXO31, GAREM1, ZNF592, CDCP1, PCDHGB4, ARHGAP8, BNC1, CD34, FLOT1, CSRNP1, IFT81, MFSD2A, PRKCE, CCDC150, MBP, NDUFAF2, PLXND1, LY6H, GATB, CLEC16A, CDS2, UBR5, FAM204A, GATAD2A, PDE8A, IQCK, UBP1, CCSER2, GRAMD4, MYO10, HOXC12, HDAC7, SLC19A2, SLC12A7, CDH13, USP47, TMEM26, RALA, TMEM120B, FXR1, RHBDD1, LOXL1, ABTB2, DLGAP4, TNRC6B, CDC42, BMPR1A, PARD3B, ZNF552, PCMTD1, SLC24A3, NRG2, ADAM17, PIN1, CNST, ATXN1, ENPP2, VXN, RBM19, MRTFB, RASGRF1, FES, MTCL1, WHRN, ARHGAP35, PDPN, STIM1, NANS, ZNF366, DAGLA, GNAS, KCNH4, ST8SIA1, TRAF2, AGAP1, WIPF1, TRAM1, KCNA2, ZBTB38, SLC25A22, PTPRN2, VPS8, PIK3R1, CLMN, SOX5, JARID2, SCGN, PDHX, HS6ST1, TBC1D2B, MICAL3, DACH1, CTIF, ARHGAP42, MARCHF11, LIMS1, DHRS7, METTL24, KMT2C, NHERF2, SMG5, ACVRL1, PISD, SEC61A1, PPP2R2B, TRIM26, NXN, EPB41L3, NCK2, AUH, NTN1, GDF6, PI4KB, OTULIN, KIF13A, SORL1, KLF16, AP2B1, MIER2, TMEM184B, TTYH1, TFCP2L1, ATP9B, AMFR, BICD1, TAMM41, KAT6A, LCORL, CAB39, FAM171A1, SFXN2, ADK, RUFY3, RHEX, TBC1D16, ADCY3, ITSN2, CARTPT, KCNA3, MAGI1, SNX24, CHSY1, CCND2, ATPAF2, LIPA, NCOA4, RAB8B, ADAMTS3, COG5, YWHAE, GLT1D1, CASZ1, IL6R, EOMES, MECOM, ATP9A, SIPA1L3, FGF4, KIF1B, OTUD7B, RBPMS, PUS10, ERGIC1, ZBTB44, CRBN, RPS6KA5, RTTN, BTBD3, PTPN5, ELANE, PTPRS, LSMEM1, ZMIZ1, HIPK2, ATP2B4, EBF1, PLXNB1, ACER2, MED13L, SP100, RREB1, RHOA, BRINP3, RARA, DRD2, TMEM101, MYH9, TMEM130

Column: jgo-33-e74-s005.xls-jgo-33-e74-s005-Unnamed_5
Caption: DNA repair function, POLE, and TP53, a guardian of the genome, are summarized in **Table S5**  Table S5Single-nucleotide variants, insertions/deletions and mutations at the splicing donor or acceptor sites of the MLH1, MSH2, MSH6, PMS2, POLE and TP53 genes in endometrial cancers based on whole-exome sequencing
Genes (6): PMS2, MSH2, POLE, TP53, MSH6, MLH1
